Paper: PMC3929257
Gene lists read by software from the paper's tables and supplementary files (Rummagene). Names were converted to human gene symbols, whatever the organism studied; row order is not kept.

Column: 1897-4287-11-19.nxml--Gene
Caption: varied by racial/ethnic group in the age adjusted risk models. Possession of the RNASEL rs121**3**  Relationship between inflammatory related sequence variants and prostate cancer risk among U.S. and Jamaican menIL1BIL1R2RNASELTNFIL1AIL10RA
Genes (12): CXCR2, CXCL8, IL1B, TNF, IL10RB, IL1R1, IL10, RNASEL, IL1RN, IL1R2, IL1A, IL10RA

Column: 1897-4287-11-19.nxml--Genes
Genes (6): TNF, IL1A, RNASEL, IL1B, IL10RA, IL1R2
